Gene lists read by software from the paper's tables and supplementary files (Rummagene). Names were converted to human gene symbols, whatever the organism studied; row order is not kept.

Genes (143): LIMD1, PDHX, KPNA7, SLBP, AP2M1, SNRPN, NUDT21, TUBB2A, ARGLU1, DBR1, SLC3A2, PSMG4, CSNK2B, SUPT5H, FOXC1, DPP9, TDRD9, TLR5, VDAC1, TFRC, ANKRD54, ZNF703, ZC3H4, HEXIM1, IGLL5, STXBP2, KAT7, PRP4K, TCF25, EIF2S2, ITGB1, SNRPA1, CDK11A, BUB3, HSP90AA1, ZNF609, PDCD6, TIMM50, JAKMIP2, SFXN1, CENPP, CCHCR1, RUNX1, TFAM, U2AF2, SQSTM1, HDAC1, PIGP, GPR173, CHTOP, WDR82, RSRC2, SRSF9, CCN1, CPSF6, SLC1A5, AMY1A, BCL9L, EIF4H, H1-10, SCAF4, IGFBP3, ZCCHC3, WDR5, TRA2A, ENO1, GLI2, FAM20A, RBM27, RBMX, RRP1, TUBB3, SLC25A10, UBASH3B, NOP58, MCM7, CNOT3, ZNF668, GAREM2, MAGT1, MRPS27, BSG, CPSF1, SPATA18, KPNB1, EIF4G3, SRSF5, PDIA6, SCAF11, TPM4, PEAK3, JCHAIN, RBM26, RELCH, NCEH1, AGO1, H3Y2, SRSF2, SEC31A, PUF60, LRRC20, TENT5A, DMD, PHF5A, PURB, AKAP8, SRRM1, TBK1, PPP1CC, YWHAQ, NOP9, TMF1, MAK, NCOA3, ZNF251, SNRPB2, HSPA1L, VDAC2, MAP3K7, PTPRF, CPSF7, MRPL19, FIP1L1, YLPM1, LUC7L2, FBL, LSG1, CFAP20, SF3B6, DDX41, DPM1, FBXO16, PEF1, RPS27A, ASAP2, ZC3H12C, SPEF2, ITGA6, H2BC18, PHB1, PRRC2A, RPL37A, CAV1
Column: 12943_2023_1882_MOESM5_ESM.xlsx-Sheet1-Gene_Symbol
Caption: had more than three unique peptide sequences (Fig. 6C and Additional file 5: Table **S7**)  Additional file 5. Table S7: The proteins identified by MS2-TRAP followed by mass spectrometry

Paper: PMC10601121
